Paper: PMC12153883
Source: Rummagene, which extracts columns of genes from supplementary tables. Genes are given as human symbols even where the study used another organism, and not in the table's order.

Column: animals-15-01548.nxml-Table_3-VP7
Genes (5): BAG6, C6orf47, CLIC1, GPANK1, PRB3
